Gene lists read by software from the paper's tables and supplementary files (Rummagene). Names were converted to human gene symbols, whatever the organism studied; row order is not kept.

Genes (36): COG5, C12orf57, RELT, JMJD7-PLA2G4B, STIL, NARS1, ITM2A, LAMP1, DSN1, SEC14L2, LRRC23, ADIPOR2, POLE2, S1PR3, MAT2A, KCTD17, NCF4, THG1L, ATP5MK, ADNP2, TBC1D10B, GPX4, RGS19, RRAGD, NUP85, IL17RA, CDK5RAP1, GRN, TOR3A, CASP10, ZNF207, ZNF235, TSTD2, IFI27L1, CCAR1, DNAJB12
Column: mmc1.pdf-2-TMEM25; mmc3.pdf-83-TMEM25

Paper: PMC11294841
